Gene lists read by software from the paper's tables and supplementary files (Rummagene). Names were converted to human gene symbols, whatever the organism studied; row order is not kept.

Genes (29): CD80, PDCD1LG2, JAK2, CTLA4, HLA-F, KIT, CD68, CD69, CD8A, TIGIT, JAK1, CD33, PTPRC, LAG3, MPO, HLA-E, STAT3, FOXP3, CD163, HLA-G, IRF1, CD34, STAT1, OAS1, GAPDH, CD274, CD28, CD86, TFRC
Column: 41375_2025_2706_MOESM1_ESM.docx-0-Antibody

Paper: PMC12463677
